Gene lists read by software from the paper's tables and supplementary files (Rummagene). Names were converted to human gene symbols, whatever the organism studied; row order is not kept.

Genes (6): TP53, KIT, SRSF2, EZH2, PHF6, KMT2A
Column: biomedicines-12-01768.nxml-Table_2-Mutation

Paper: PMC11351617
